Gene lists read by software from the paper's tables and supplementary files (Rummagene). Names were converted to human gene symbols, whatever the organism studied; row order is not kept.

Genes (8): CD274, CD40, CD86, PTPRC, CD4, CD8A, PDCD1LG2, CD80
Column: cir-24-0927_supplementary_table_1_suppst1.pdf-0-Antibody

Paper: PMC12485383
